Paper: PMC12499391
Gene lists read by software from the paper's tables and supplementary files (Rummagene). Names were converted to human gene symbols, whatever the organism studied; row order is not kept.

Column: ADVS-12-e04690.nxml-Table_2-Receptor; ADVS-12-e04690.nxml-Table_3-Receptor
Genes (5): ACE2, CLEC10A, CLEC5A, CLEC1B, MBL2
